Paper: PMC11331809 (part 1 of 4)
Gene lists read by software from the paper's tables and supplementary files (Rummagene). Names were converted to human gene symbols, whatever the organism studied; row order is not kept.

Column: 13046_2024_3111_MOESM13_ESM.xlsx-table1-Supplementary_Table2_List_of_46_RNA_methylation_regulators
Genes (46): ALKBH1, ALKBH3, ALKBH5, ALYREF, BUD23, CBLL1, ELAVL1, FMR1, FTO, HNRNPA2B1, HNRNPC, IGF2BP1, LRPPRC, METTL1, METTL14, METTL16, METTL3, NOP2, NSUN2, NSUN3, NSUN4, NSUN5, NSUN6, NSUN7, RBM15, RBM15B, RNMT, TET1, TET2, TET3, TRDMT1, TRMT10C, TRMT6, TRMT61A, TRMT61B, VIRMA, WDR4, WTAP, YBX1, YTHDC1, YTHDC2, YTHDF1, YTHDF2, YTHDF3, ZC3H13, ZCCHC4

Column: 13046_2024_3111_MOESM23_ESM.xlsx-BRCA_GSE161529_diffgene-Gene
Genes (1263): A2M, AAMDC, ABRACL, ACAT2, ACP1, ACTA2, ACTB, ACTG1, ACTL6A, ACTR2, ACTR3, ACTR3B, ADAM19, ADI1, ADIRF, ADRM1, AEBP1, AFF3, AGR2, AGR3, AK2, AKAP9, ALDOA, ALG3, ALOX5AP, ALYREF, AMD1, AMFR, ANAPC11, ANKRD30A, ANP32A, ANP32B, ANP32E, ANTKMT, ANXA1, ANXA2, ANXA4, ANXA5, AP2B1, AP2M1, AP2S1, APEX1, APOE, APRT, AQP5, AR, ARF1, ARF4, ARF6, ARGLU1, ARHGDIA, ARHGDIB, ARL6IP1, ARL6IP4, ARLN, ARPC1A, ARPC1B, ARPC2, ARPC3, ARPC4, ARPC5, ARPC5L, ASF1B, ASPN, ATAD2, ATF3, ATOX1, ATP1B3, ATP5F1A, ATP5F1B, ATP5F1C, ATP5F1D, ATP5F1E, ATP5IF1, ATP5MC1, ATP5MC2, ATP5MC3, ATP5ME, ATP5MF, ATP5MG, ATP5MJ, ATP5MK, ATP5PB, ATP5PD, ATP5PF, ATP5PO, ATP6V0B, ATP6V1F, ATP6V1G1, AURKAIP1, AZGP1, B4GALT1, BACE2, BAMBI, BANF1, BAX, BCAM, BCL11A, BGN, BHLHE40, BID, BIRC5, BLOC1S1, BLVRB, BMPR1B, BOLA3, BRD7, BRI3, BRIX1, BRK1, BST2, BTF3, BTF3L4, BTG1, BTG3, BUB3, BUD23, C11orf58, C11orf96, C12orf75, C19orf53, C1D, C1QA, C1QB, C1QBP, C1S, CA12, CACYBP, CALD1, CALM1, CALM2, CALM3, CALML5, CALR, CANX, CAP1, CAPG, CAPZA1, CAPZB, CARHSP1, CAV1, CAVIN1, CBR1, CBR3, CBX3, CBX5, CCDC167, CCDC85B, CCL2, CCNB2, CCND2, CCNI, CCT2, CCT3, CCT4, CCT5, CCT6A, CCT7, CCT8, CD164, CD24, CD36, CD48, CD52, CD53, CD69, CD74, CD99, CDC123, CDC20, CDC42, CDC42EP1, CDK1, CDK4, CDKN1A, CDKN2A, CDKN2B, CDKN3, CEBPB, CENPF, CENPU, CENPW, CFD, CFL1, CHCHD10, CHCHD2, CHCHD5, CHI3L1, CHI3L2, CIAO2B, CIB1, CIRBP, CISD3, CKS1B, CKS2, CLDN1, CLDN4, CLEC3A, CLIC1, CLIC4, CLPTM1L, CLTA, CLTB, CLU, CMPK1, CNBP, CNN3, COA3, COL11A1, COL1A1, COL1A2, COL3A1, COL4A1, COL4A2, COL5A2, COL6A1, COL6A2, COL6A3, COMMD6, COPE, COPS9, CORO1A, COTL1, COX17, COX20, COX4I1, COX5A, COX5B, COX6A1, COX6B1, COX6C, COX7A2, COX7A2L, COX7B, COX7C, COX8A, COXFA4, COXFA4L2, CRIP1, CRYAB, CSDE1, CSRP2, CST3, CSTA, CSTB, CTNNB1, CTSB, CTSC, CTSD, CTSH, CTSV, CTSZ, CXADR, CXCL14, CXCL17, CXCL8, CYB5A, CYC1, CYCS, CYRIB, DAD1, DAP, DAZAP2, DBI, DCTN3, DCTPP1, DCUN1D5, DCXR, DDIT4, DDOST, DDT, DDX18, DDX21, DDX24, DDX39A, DDX46, DDX5, DEGS2, DEK, DEPP1, DERL1, DERL3, DHCR7, DHRS2, DKC1, DLX5, DMAC1, DMKN, DNAJA1, DNAJB1, DNAJB11, DNAJB6, DNAJC8, DNAJC9, DNMT1, DPM1, DPY30, DRAP1, DSC3, DSG3, DSTN, DTYMK, DUSP4, DUT, DYNLL1, DYNLT1, ECH1, EDF1, EEF1A1, EEF1B2, EEF1D, EEF2, EGR1, EIF1, EIF1AX, EIF2S2, EIF3A, EIF3D, EIF3E, EIF3F, EIF3G, EIF3H, EIF3I, EIF3J, EIF3K, EIF3L, EIF3M, EIF4A3, EIF4EBP1, EIF4G2, EIF5, EIF5A, EIF5B, ELF1, ELF3, ELOB, ELOC, ELOVL5, EMP2, ENO1, ENY2, EPCAM, ERH, ERP29, ERP44, ESR1, EVA1B, EVL, EWSR1, EZH2, EZR, FABP5, FABP7, FAM107B, FAM133B, FAU, FBL, FBP1, FDCSP, FDPS, FGFBP2, FKBP1A, FN1, FOS, FOSB, FOXA1, FOXC1, FSCN1, FTH1, FTL, FUS, FXYD3, G0S2, GABRP, GADD45A, GADD45B, GADD45G, GADD45GIP1, GAPDH, GAS6, GATA3, GCSH, GDF15, GDI2, GFRA1, GGCT, GGH, GHITM, GIPC1, GJB2, GLRX3, GLUL, GMDS, GMFG, GMPS, GNAI2, GNAS, GNG5, GOLIM4, GPBP1, GPX4, GSN, GSTP1, GTF2A2, GTF2H5, GTF3A, GTF3C6, GUK1, GZMB, H2AJ, H2AZ1, H2AZ2, H3-3A, H3-3B, H4C3, HCST, HDAC2, HEBP2, HELLS, HES1, HIKESHI, HINT1, HLA-A, HLA-B, HLA-DMA, HLA-DPA1, HLA-DPB1, HLA-DQA1, HLA-DQB1, HLA-DRA, HLA-DRB1, HLA-DRB5, HMGA1, HMGB1, HMGB2, HMGB3, HMGN1, HMGN2, HMGN3, HNRNPA1, HNRNPA2B1, HNRNPA3, HNRNPAB, HNRNPC, HNRNPD, HNRNPDL, HNRNPF, HNRNPH1, HNRNPH3, HNRNPK, HNRNPM, HNRNPR, HNRNPU, HSBP1, HSP90AB1, HSP90B1, HSPA1A, HSPA1B, HSPA5, HSPA8, HSPA9, HSPB1, HSPD1, HSPE1, HSPG2, ICAM1, ID1, ID2, ID3, ID4, IDH2, IER3, IER3IP1, IFI16, IFI27, IFITM1, IFITM2, IFITM3, IFNGR2, IFT25, IGFBP3, IGFBP4, IGFBP5, IGFBP7, IL32, IL6ST, ILF2, ILF3, IMPA2, INSIG1, IRF6, IRX3, ISG15, ISG20, ISOC2, ITGB1, JPT1, JSRP1, JUN, JUNB, JUND, KCNE4, KDELR2, KHDRBS1, KIF5B, KLF5, KPNA2, KPNB1, KRT10, KRT14, KRT15, KRT16, KRT17, KRT18, KRT19, KRT5, KRT6A, KRT6B, KRT7, KRT8, KRT81, KRTCAP2, LAD1, LAMP1, LAMP2, LAMTOR2, LAMTOR4, LAMTOR5, LAP3, LAPTM4B, LAPTM5, LARP6, LCN2, LCP1, LDHA, LDHB, LEMD1, LGALS1, LGALS3, LGALS3BP, LIMD2, LITAF, LMAN1, LMO4, LRRC59, LRRFIP1, LSM2, LSM3, LSM4, LSM5, LSM7, LSM8, LSP1, LSR, LY6D, LY6E, LY6K, LYZ, MACROH2A1, MAD2L1, MAFB, MAGOH, MAL2, MALL, MANF, MAP3K13, MARCKSL1, MCM3, MCM7, MCTS1, MDFI, MDH1, MDH2, MDK, METAP2, METTL26, MFGE8, MGP, MGST1, MICOS10, MICOS13, MIEN1, MIF, MKI67, MLEC, MLF1, MLF2, MLPH, MMADHC, MMP11, MMP7, MMP9, MOB1A, MORF4L1, MPLKIP, MPST, MRPL12, MRPL14, MRPL18, MRPL20, MRPL21, MRPL22, MRPL23, MRPL3, MRPL36, MRPL37, MRPL4, MRPL41, MRPL47, MRPL51, MRPL52, MRPL55, MRPL57, MRPS12, MRPS16, MRPS18C, MRPS21, MRPS30, MRPS33, MRPS34, MRPS6, MRPS7, MS4A7, MSN, MT-ATP6, MT-CO1, MT-CO2, MT-CO3, MT-CYB, MT-ND1, MT-ND2, MT-ND3, MT-ND4, MT-ND5, MT-ND6, MT1G, MT1X, MT2A, MTCH1, MTDH, MTHFD2, MTPN, MUC1, MX1, MYBL2, MYC, MYDGF, MYH11, MYL12A, MYL12B, MYL6, MYL9, MYLK, MYO10, MZT1, MZT2A, MZT2B, N4BP2L2, NAA10, NAA38, NACA, NANS, NAP1L1, NASP, NBL1, NCF1, NDRG1, NDRG2, NDUFA1, NDUFA11, NDUFA12, NDUFA13, NDUFA2, NDUFA6, NDUFAB1, NDUFAF8, NDUFB1, NDUFB10, NDUFB11, NDUFB2, NDUFB3, NDUFB4, NDUFB5, NDUFB6, NDUFB7, NDUFB8, NDUFB9, NDUFC1, NDUFC2, NDUFS5, NDUFS6, NDUFS7, NDUFV2, NECTIN4, NEDD8, NFIB, NFKBIA, NHP2, NMB, NME1, NME3, NOL7, NONO, NOP10, NOP56, NOP58, NPM1, NR4A1, NR4A2, NSD3, NSUN5, NTN4, NUCKS1, NUCLEOLIN, NUDC, NUDT14, NUDT5, NUDT8, NUPR1, NUSAP1, NUTF2, OAZ1, OCIAD2, ODC1, OLA1, OST4, OSTC, P4HB, PA2G4, PABPC1, PARD6B, PARK7, PARP1, PCBP1, PCBP2, PCLAF, PCMT1, PCNA, PCNP, PDAP1, PDCD5, PDCD6, PDIA3, PDIA4, PDIA6, PDLIM4, PDXK, PDZK1IP1, PEBP1, PERP, PFDN2, PFDN5, PFN1, PFN2, PGAM1, PGK1, PGLS, PGR, PGRMC1, PHB1, PHB2, PHGDH, PHIP, PIGT, PIM1, PIP, PITX1, PKM, PKP1, PLA2G2A, PLAAT3, PLAAT4, PLAC9, PLAT, PLGRKT, PLIN2, PLN, PLS3, PLSCR1, PMAIP1, PNN, PNRC1, POLR2E, POLR2F, POLR2G, POLR2H, POLR2I, POLR2J, POLR2K, POLR2L, POMP, POSTN, PPA1, PPDPF, PPIA, PPIB, PPM1G, PPP1CA, PPP1CC, PPP1R14A, PPP1R14B, PRDX1, PRDX2, PRDX3, PRDX4, PRDX5, PRDX6, PRELID1, PREX1, PRKDC, PRMT1, PRPF38A, PRPF40A, PRRC2C, PRSS23, PSAT1, PSIP1, PSMA1, PSMA2, PSMA3, PSMA4, PSMA5, PSMA7, PSMB1, PSMB2, PSMB3, PSMB4, PSMB5, PSMB6, PSMB7, PSMB8, PSMB9, PSMC5, PSMD11, PSMD13, PSMD14, PSMD2, PSMD7, PSMD8, PSME1, PSME2, PSMG1, PTBP1, PTGES3, PTMA, PTTG1, PVALB, RAB11A, RAB11FIP1, RAB31, RAB5IF, RAC1, RAC2, RACK1, RAD21, RAD23A, RALA, RAMP1, RAN, RANBP1, RAP1B, RARRES1, RBBP4, RBBP7, RBIS, RBM17, RBM25, RBM3, RBM39, RBM8A, RBMX, RBP1, RBP7, RBX1, RCAN1, RCN2, REL, REXO2, RFC4, RGS5, RHEB, RHOA, RHOB, RHOV, RNASEH2C, RND3, RNF213, RNPS1, RPA3, RPL10, RPL10A, RPL11, RPL12, RPL13, RPL13A, RPL14, RPL15, RPL17, RPL18, RPL18A, RPL19, RPL21, RPL22, RPL22L1, RPL23, RPL23A, RPL24, RPL26, RPL27, RPL27A, RPL28, RPL29, RPL3, RPL30, RPL31, RPL32, RPL34, RPL35, RPL35A, RPL36, RPL36A, RPL36AL, RPL37, RPL37A, RPL38, RPL39, RPL39L, RPL4, RPL41, RPL5, RPL6, RPL7, RPL7A, RPL8, RPL9, RPLP0, RPLP1, RPLP2, RPN2, RPS10, RPS11, RPS12, RPS13, RPS14, RPS15, RPS15A, RPS16, RPS17, RPS18, RPS19, RPS19BP1, RPS2, RPS20, RPS21, RPS23, RPS24, RPS25, RPS26, RPS27, RPS27A, RPS27L, RPS28, RPS29, RPS3, RPS3A, RPS4X, RPS5, RPS6, RPS7, RPS8, RPS9, RPSA, RRM2, RSL1D1, RSL24D1, RSRC2, RTRAF, S100A1, S100A10, S100A11, S100A14, S100A2, S100A4, S100A6, S100A8, S100A9, S100P, SAA1, SAP18, SAT1, SCGB1D2, SCGB2A2, SCGB3A1, SCP2, SCRG1, SCUBE2, SDF2L1, SDR16C5, SEC11A, SEC11C, SEC61B, SEC61G, SELENOF, SELENOH, SELENOW, SEM1, SERBP1, SERF2, SERHL2, SERP1, SERPINA1, SERPINB5, SERPINE2, SERPINH1, SET, SF3B2, SF3B5, SF3B6, SFN, SFPQ, SFRP1, SFRP2, SH3BGRL3, SH3KBP1, SH3YL1, SIVA1, SKA2, SKP1, SLBP, SLC25A3, SLC25A37, SLC25A5, SLC25A6, SLC39A6, SLC40A1, SLC7A2, SLIRP, SLPI, SLTM, SMARCA4, SMC2, SMC3, SMC4, SMCO4, SMIM14, SMIM22, SMS, SNF8, SNORC, SNRNP25, SNRPA1, SNRPB, SNRPB2, SNRPC, SNRPD1, SNRPD2, SNRPD3, SNRPE, SNRPF, SNRPG, SNU13, SNX3, SOCS3, SOD1, SOD2, SOD3, SON, SOX4, SOX9, SPARC, SPDEF, SPINT2, SPP1, SQLE, SQSTM1, SRARP, SRD5A1, SRGN, SRM, SRP14, SRP19, SRP72, SRP9, SRRM1, SRRM2, SRSF10, SRSF11, SRSF2, SRSF3, SRSF4, SRSF7, SRSF9, SSB, SSBP1, SSR1, SSR2, SSR3, SSR4, ST13, STARD10, STAT1, STAT3, STC2, STK24, STMN1, STOML2, STRAP, SUB1, SUMO1, SUMO2, SUSD3, SYNCRIP, SYNGR1, TACSTD2, TAF1D, TAGLN, TAGLN2, TALDO1, TBC1D9, TBCA, TBCB, TCEA1, TCEAL3, TCEAL4, TCIM, TCP1, TEX30, TFDP1, TFF1, TFF3, TFG, THBS1, THBS2, THOC7, THRAP3, THSD4, TIMCC, TIMM10, TIMM13, TIMM17A, TIMM8B, TIMP1, TIMP2, TK1, TKT, TM4SF1, TMA7, TMC5, TMCO1, TMEM106C, TMEM123, TMEM14B, TMEM14C, TMEM176A, TMEM176B, TMEM256, TMEM258, TMEM45A, TMEM54, TMPO, TMSB10, TMSB4X, TNFAIP6, TNFRSF18, TNFRSF4, TOMM20, TOMM22, TOMM5, TOMM7, TOP1, TOP2A, TPGS2, TPI1, TPM2, TPM3, TPM4, TPPP3, TPT1, TRA2B, TRIM29, TRIR, TRMT112, TRPS1, TSC22D3, TSEN34, TSPO, TSTD1, TTYH1, TUBA1B, TUBA1C, TUBA4A, TUBB, TUBB4B, TUFM, TXN, TXNDC17, TXNL1, TXNL4A, TYMP, TYMS, TYROBP, U2SURP, UBA2, UBA52, UBAC2, UBB, UBC, UBE2C, UBE2D2, UBE2D3, UBE2E3, UBE2I, UBE2J1, UBE2L3, UBE2N, UBE2S, UBE2T, UBL5, UCHL3, UFC1, UFD1, UGP2, UQCC2, UQCR10, UQCR11, UQCRB, UQCRFS1, UQCRH, UQCRQ, USP1, USP16, UXT, VAMP8, VBP1, VCAN, VCP, VDAC1, VDAC2, VDAC3, VIM, VMP1, VOPP1, VPS29, WDR45B, XBP1, XRCC5, XRCC6, XRN2, YBX1, YBX3, YWHAB, YWHAE, YWHAH, YWHAQ, YWHAZ, ZC3H15, ZFP36, ZFP36L1, ZFP36L2, ZFTRAF1, ZG16B, ZNF552, ZWINT

Column: 13046_2024_3111_MOESM23_ESM.xlsx-LIHC_GSE151530_diffgene-Gene
Genes (1913): A1BG, A2M, AADAC, AAMP, ABCC3, ABCF1, ABHD17A, ABI3, ABRACL, ACAP1, ACIN1, ACOT7, ACP1, ACP5, ACSM2A, ACSM2B, ACTB, ACTG1, ACTG2, ACTR2, ACTR3, ADD1, ADD3, ADGRG6, ADH5, ADISSP, ADRM1, ADSL, AFF3, AFP, AGR2, AGXT, AHCY, AHI1, AHSA1, AHSG, AIF1, AIFM2, AK2, AKAP13, AKR1B1, AKR7A2, AKT1S1, ALB, ALDH1A1, ALDOA, ALDOB, ALKBH7, ALOX5AP, ALYREF, AMBP, ANAPC11, ANAPC15, ANAPC16, ANG, ANGPT4, ANGPTL3, ANGPTL8, ANKRD11, ANKRD12, ANKRD28, ANP32A, ANP32B, ANP32E, ANPEP, ANXA11, ANXA2, ANXA5, ANXA6, AP1S2, AP2M1, AP2S1, AP3D1, APBB1IP, APCS, APEX1, APH1A, APIP, APLP2, APOA2, APOB, APOC2, APOC3, APOE, APOH, APOM, APP, APPL1, APRT, AREG, ARF1, ARF6, ARGLU1, ARHGAP24, ARHGAP30, ARHGDIA, ARHGDIB, ARHGEF1, ARID4A, ARID4B, ARID5A, ARL2, ARL3, ARL4A, ARL4C, ARL6IP1, ARL6IP4, ARL6IP5, ARLN, ARPC1A, ARPC1B, ARPC2, ARPC3, ARPC4, ARPC5, ARPC5L, ARRB2, ASCL1, ASGR1, ASGR2, ASH1L, ATF5, ATF7IP, ATG12, ATG3, ATOX1, ATP1B1, ATP1B3, ATP2B1, ATP5F1A, ATP5F1B, ATP5F1C, ATP5F1D, ATP5F1E, ATP5IF1, ATP5MC1, ATP5MC2, ATP5MC3, ATP5ME, ATP5MF, ATP5MG, ATP5MJ, ATP5MK, ATP5PB, ATP5PD, ATP5PF, ATP5PO, ATP6V0B, ATP6V0E1, ATP6V1D, ATP6V1E1, ATP6V1F, ATP6V1G1, ATXN10, AURKAIP1, AZGP1, B2M, BABAM1, BAD, BAG1, BANF1, BANK1, BASP1, BAX, BAZ1A, BAZ1B, BBLN, BBX, BCAT1, BCL11A, BCL2A1, BCL2L12, BCL7A, BCLAF1, BDP1, BEX3, BGN, BIN1, BIRC3, BIRC5, BIRC6, BLOC1S1, BLOC1S2, BLOC1S4, BLVRB, BNIP2, BNIP3, BOD1L1, BOLA3, BORCS7, BPTF, BRD4, BRI3, BRK1, BSG, BTF3, BTG1, BTG2, BTG3, BTK, BUB3, BUD23, BUD31, BZW1, C11orf58, C11orf96, C12orf75, C19orf53, C1D, C1QA, C1QB, C1QBP, C1QTNF3, C1R, C1S, C1orf122, C1orf162, C2, C3, C4BPA, C5, C6orf62, C7, C8B, C8G, C8orf82, C9, C9orf78, CACNA2D1, CACUL1, CACYBP, CALHM6, CALM1, CALM2, CALM3, CALR, CAMK1, CAMTA1, CANX, CAP1, CAPG, CAPNS1, CAPZA1, CAPZB, CARHSP1, CASP4, CAST, CAT, CAVIN3, CBR1, CBX3, CBX5, CBX6, CCDC107, CCDC12, CCDC124, CCDC28B, CCDC34, CCDC50, CCDC85B, CCL20, CCND3, CCNI, CCNQ, CCR7, CCT2, CCT3, CCT4, CCT5, CCT6A, CCT7, CCT8, CD24, CD27, CD2AP, CD320, CD36, CD37, CD4, CD40, CD48, CD52, CD53, CD55, CD63, CD68, CD69, CD72, CD74, CD79B, CD81, CD82, CD83, CD99, CDC123, CDC20, CDC37, CDC40, CDC42, CDC42SE2, CDK4, CDKN2A, CDKN3, CDV3, CEBPD, CEBPZ, CELA3A, CELF2, CEMIP2, CENPF, CENPW, CES2, CFAP65, CFB, CFH, CFHR1, CFI, CFL1, CHAF1A, CHCHD1, CHCHD10, CHCHD2, CHCHD3, CHD1, CHD4, CHGA, CHLSN, CHMP1B, CHMP4A, CHMP4B, CHPT1, CIAO2B, CIB1, CISD1, CKB, CKS1B, CKS2, CLEC2D, CLIC1, CLIC3, CLIC4, CLN8, CLNS1A, CLPP, CLTA, CLTB, CLTC, CLU, CMC1, CMSS1, CMTM6, CMTM8, CNBP, CNN1, CNN2, CNPY2, CNPY3, COA1, COA3, COA4, COA6, COA8, COL18A1, COL1A1, COLEC11, COMMD6, COMMD9, COMTD1, COPE, COPRS, COPS5, COPS6, COPS9, CORO1A, COTL1, COX14, COX17, COX20, COX4I1, COX5A, COX5B, COX6A1, COX6B1, COX6C, COX7A2, COX7A2L, COX7B, COX7C, COX8A, COXFA4, CP, CPB2, CREM, CRIP1, CRP, CSAG1, CSK, CSKMT, CSNK2B, CSRP1, CST3, CSTA, CSTB, CSTF3, CTAG2, CTNNAL1, CTSA, CTSB, CTSC, CTSH, CTSS, CTSZ, CUL3, CUTA, CWC15, CXCL10, CXCL9, CXCR3, CXCR4, CYB561A3, CYB5R3, CYBB, CYC1, CYCS, CYFIP2, CYP2A6, CYP2C8, CYP2C9, CYP2D6, CYP3A5, CYRIB, DAAM1, DAD1, DAZAP2, DBI, DBNL, DCAF7, DCK, DCUN1D5, DDA1, DDAH2, DDT, DDX1, DDX17, DDX18, DDX21, DDX24, DDX27, DDX39A, DDX3X, DDX5, DECR1, DEFB1, DEK, DENND10, DENR, DEPP1, DERL3, DFFA, DHPS, DHX36, DKC1, DMAC1, DNAAF1, DNAJB1, DNAJB9, DNAJC8, DNMT1, DNPEP, DNTTIP2, DPCD, DPEP1, DPH3, DRAP1, DRG1, DSTN, DTYMK, DUSP5, DUT, DYNC1H1, DYNC1I2, DYNLL1, DYNLRB1, DYNLT1, EBNA1BP2, ECH1, ECHS1, EDF1, EEF1A1, EEF1B2, EEF1D, EEF2, EFHD2, EFNA1, EI24, EID1, EIF1, EIF1AX, EIF1B, EIF2S2, EIF2S3, EIF3A, EIF3D, EIF3E, EIF3F, EIF3G, EIF3H, EIF3I, EIF3K, EIF3L, EIF3M, EIF4A1, EIF4B, EIF4E2, EIF4EBP1, EIF4G2, EIF4H, EIF5, EIF5A, EIF5B, EIF6, ELF1, ELOC, ELOF1, EMB, EMC6, EML4, ENG, ENO1, ENSA, ENY2, EPB41L2, EPC1, ERCC1, ERH, ERLEC1, ERP29, EVL, EXOSC4, EZR, F10, F12, F13B, F2, F5, FAAP20, FABP1, FABP3, FABP4, FABP5, FAM107B, FAM133B, FAM162A, FAM174C, FAM177A1, FAM204A, FAM32A, FAM50A, FAM53C, FASTKD4, FAU, FBL, FCER1G, FCER2, FCGBP, FERMT3, FEZ2, FGA, FGB, FGG, FGL1, FHL1, FIBP, FKBP11, FKBP1A, FKBP2, FKBP3, FKBP5, FKBP8, FMNL1, FN1, FNBP4, FOXA3, FOXP1, FRZB, FTCD, FTH1, FTL, FUBP1, FUOM, FUS, FXR1, FXYD2, FXYD5, FYB1, G3BP2, G6PD, GABARAPL2, GADD45A, GADD45GIP1, GAGE1, GAGE12H, GAGE2A, GAPDH, GAPT, GBP1, GBP4, GC, GCA, GCC2, GDF15, GDI2, GET3, GFUS, GGA2, GGCT, GHITM, GHRL, GLRX3, GLRX5, GLUL, GMFG, GMPR, GNA13, GNAI2, GNAS, GNB1, GNB2, GNB5, GNG11, GNG5, GPATCH4, GPI, GPR18, GPR183, GPR65, GPR88, GPSM3, GPX1, GPX4, GPX7, GRB2, GRK6, GRSF1, GSDMD, GSTM3, GSTO1, GSTP1, GTF2A2, GTF2H5, GTF2I, GTF3A, GTF3C6, GTPBP4, GTSF1, GUK1, GZMB, H1-2, H2AZ1, H2AZ2, H3-3A, H3-3B, H4C3, HADHA, HAX1, HBA1, HBA2, HBB, HCCS, HCLS1, HCST, HDDC2, HDLBP, HEBP2, HES4, HES6, HGF, HIGD1A, HIGD2A, HINT1, HLA-A, HLA-B, HLA-DMA, HLA-DMB, HLA-DPA1, HLA-DPB1, HLA-DQA1, HLA-DQA2, HLA-DQB1, HLA-DRA, HLA-DRB1, HLA-DRB5, HLA-E, HLA-F, HMGA1, HMGB1, HMGB2, HMGB3, HMGN1, HMGN2, HMGN3, HMOX1, HNRNPA0, HNRNPA1, HNRNPA2B1, HNRNPA3, HNRNPAB, HNRNPC, HNRNPD, HNRNPDL, HNRNPF, HNRNPH3, HNRNPK, HNRNPM, HNRNPR, HNRNPU, HNRNPUL1, HOMER3, HP, HP1BP3, HPN, HPR, HPX, HRG, HSBP1, HSD17B10, HSD17B2, HSD17B6, HSF1, HSP90AA1, HSP90AB1, HSP90B1, HSPA1A, HSPA1B, HSPA4, HSPA5, HSPA6, HSPA8, HSPB1, HSPD1, HSPE1, HSPG2, HSPH1, HTATIP2, HTATSF1, HVCN1, IAH1, ICAM3, ID2, ID4, IDH2, IDH3G, IDI1, IDS, IER3IP1, IER5, IFI16, IFI6, IFITM2, IFITM3, IFNG, IFT25, IGBP1, IGFBP1, IGFBP2, IGFBP4, IGFBP5, IGFBP7, IGL, IGSF6, IK, IKZF1, IL2RG, IL4I1, ILF2, ILF3, IMP4, ING2, IQGAP1, IQGAP2, IRF1, IRF2BP2, IRF8, ITGB1BP1, ITGB2, ITIH2, ITIH3, ITSN2, JAK1, JAML, JCHAIN, JMJD1C, JPT1, JSRP1, JTB, JUN, JUNB, JUND, KDM6B, KGD4, KHDRBS1, KIF5B, KLRD1, KMT2E, KNG1, KPNA2, KRT18, KRT7, KRT8, KTN1, LACTB, LAGE3, LAIR1, LAMP5, LAMTOR1, LAMTOR4, LAMTOR5, LAP3, LAPTM5, LARP7, LBH, LBP, LCN2, LCP1, LDHA, LDHB, LDLRAD4, LEAP2, LGALS1, LGALS3, LGALS9, LGMN, LILRA4, LILRB4, LIMD2, LIMS1, LITAF, LLPH, LMO4, LPXN, LRG1, LRRFIP1, LSM10, LSM14A, LSM2, LSM3, LSM4, LSM5, LSM6, LSM7, LSP1, LST1, LTAP1, LTB, LUC7L3, LY6K, LY9, LYAR, LYN, LYPLA2, LYSMD2, M6PR, MACROD2, MACROH2A1, MAD1L1, MAD2L2, MAF1, MAGOH, MALSU1, MALT1, MAP1A, MAP1B, MAP1LC3A, MAP2K2, MAP3K2, MAP3K7CL, MAP3K8, MAP4K4, MAPK1, MARCKS, MARCKSL1, MASP2, MAT2A, MATN2, MBNL1, MBP, MCTS1, MCUR1, MDH1, MDH2, MDK, MEA1, MEAF6, MECP2, MED10, MEF2C, MET, METAP2, METRNL, METTL5, MFF, MFGE8, MGAT4A, MGST3, MICOS10, MICOS13, MIF, MIF4GD, MIMS2, MITD1, MKI67, MKKS, MKNK2, MLEC, MLF2, MMP24OS, MMRN1, MOB1A, MORF4L1, MPC2, MPEG1, MPHOSPH8, MPLKIP, MRFAP1, MRPL1, MRPL11, MRPL12, MRPL13, MRPL14, MRPL15, MRPL17, MRPL18, MRPL2, MRPL20, MRPL21, MRPL24, MRPL27, MRPL3, MRPL33, MRPL34, MRPL36, MRPL37, MRPL4, MRPL40, MRPL41, MRPL43, MRPL47, MRPL51, MRPL57, MRPL58, MRPL9, MRPS12, MRPS15, MRPS16, MRPS18A, MRPS18C, MRPS21, MRPS25, MRPS26, MRPS34, MRPS5, MRPS6, MRPS7, MRTO4, MS4A1, MS4A6A, MSN, MSRB1, MSRB2, MT-ATP6, MT-ATP8, MT-CO1, MT-CO2, MT-CO3, MT-CYB, MT-ND1, MT-ND2, MT-ND3, MT-ND4, MT-ND4L, MT-ND5, MT1E, MT1G, MT1X, MT2A, MTCH1, MTCH2, MTDH, MTF2, MTHFD2L, MTPN, MTX1, MUC1, MUC13, MUC5B, MYBL2, MYCBP2, MYDGF, MYH11, MYL12A, MYL12B, MYL6, MYL6B, MYLIP, MZB1, MZT2A, MZT2B, N4BP2L1, NAA10, NAA20, NAA38, NACA, NAP1L1, NAPA, NARS1, NASP, NAXE, NCBP2, NCBP2AS2, NCF1, NCOR1, NDUFA1, NDUFA10, NDUFA11, NDUFA12, NDUFA13, NDUFA3, NDUFA6, NDUFA8, NDUFA9, NDUFAB1, NDUFAF3, NDUFAF4, NDUFAF6, NDUFAF8, NDUFB1, NDUFB10, NDUFB11, NDUFB2, NDUFB3, NDUFB4, NDUFB5, NDUFB7, NDUFB8, NDUFB9, NDUFC1, NDUFC2, NDUFS3, NDUFS5, NDUFS6, NDUFS7, NDUFS8, NDUFV1, NDUFV2, NEDD8, NELFE, NENF, NET1, NEURL1, NEUROD1, NFE2L2, NFKB1, NHERF1, NHP2, NIBAN3, NIN, NIPBL, NKG7, NME1, NME4, NMT1, NOL7, NOP10, NOP53, NOP56, NOSIP, NPC2, NPM1, NPM3, NPY, NQO1, NR0B1, NR3C1, NR4A2, NR4A3, NRBF2, NRDC, NRGN, NSA2, NSD3, NSMCE3, NSUN5, NT5C, NTS, NUB1, NUCKS1, NUCLEOLIN, NUDC, NUDCD2, NUDT1, NUDT22, NUDT5, NUTF2, NXT1, OAZ1, OCIAD2, ODC1, OFD1, OGA, OGG1, OLA1, OLFML3, ORM1, ORM2, OST4, OTUB1, P2RY14, P4HB, PA2G4, PABPC1, PABPC4, PABPN1, PAFAH1B1, PAFAH1B3, PAGE1, PAGE2B, PAGE5, PAIP1, PAK2, PALLD, PAPOLA, PARK7, PARP1, PARP14, PAXX, PBRM1, PCBD1, PCBP1, PCBP2, PCBP4, PCLAF, PCM1, PCNA, PCSK7, PDAP1, PDCD10, PDCD2, PDCD4, PDCD5, PDCD6, PDHA1, PDHX, PDIA3, PDLIM1, PDLIM3, PDXK, PDZD11, PDZK1IP1, PEBP1, PEPD, PFDN2, PFDN5, PFDN6, PFN1, PFN2, PGA4, PGA5, PGAM1, PGK1, PGLS, PGLYRP2, PGP, PHACTR1, PHACTR3, PHB1, PHB2, PHF14, PHF20, PHF20L1, PHGDH, PHLDA2, PHPT1, PIGT, PIK3AP1, PIK3R1, PIM2, PIN1, PIN4, PIP4K2A, PJA2, PKIB, PKIG, PKM, PLA2G12B, PLA2G2A, PLA2G7, PLAAT3, PLAC8, PLCG2, PLCXD2, PLD4, PLEK, PLEKHJ1, PLEKHO1, PLG, PLN, PLSCR1, PMEPA1, PNISR, PNKD, PNN, PNRC1, PNRC2, POLD2, POLE3, POLE4, POLR1D, POLR1H, POLR2E, POLR2F, POLR2G, POLR2I, POLR2J, POLR2K, POLR2L, POLR3K, POMP, PON1, PON3, POP7, POU2AF2, POU2F2, PPA1, PPCS, PPDPF, PPIA, PPIF, PPIG, PPM1G, PPM1K, PPP1CA, PPP1CB, PPP1R14B, PPP2R1A, PPP4C, PPP4R2, PPP4R3A, PRDM1, PRDM2, PRDX1, PRDX2, PRDX4, PRDX5, PRDX6, PRELID1, PRF1, PRKAR1A, PRKCB, PRKDC, PRKRA, PRMT1, PRMT2, PRMT9, PRP4K, PRPF38B, PRPF40A, PRR13, PRRC2C, PRXL2A, PSIP1, PSMA1, PSMA2, PSMA3, PSMA4, PSMA5, PSMA7, PSMB1, PSMB10, PSMB2, PSMB3, PSMB4, PSMB5, PSMB6, PSMB8, PSMB9, PSMC1, PSMC3, PSMC4, PSMC5, PSMD1, PSMD12, PSMD13, PSMD14, PSMD2, PSMD4, PSMD7, PSMD8, PSME1, PSME2, PSMF1, PSMG1, PSMG2, PSMG3, PSTPIP1, PTBP3, PTEN, PTGER4, PTGES2, PTGES3, PTGR1, PTMA, PTMS, PTP4A3, PTPN6, PTPRC, PTPRE, PTPRS, PTRHD1, PTTG1, PUF60, PYCARD, PYURF, QDPR, QPRT, QRSL1, QSOX1, RAB11B, RAB11FIP1, RAB13, RAB2A, RAB5C, RAB5IF, RAB7A, RAC1, RAC2, RACK1, RAD23A, RALA, RALBP1, RALY, RAN, RANBP1, RANBP2, RAP1A, RARRES2, RASGRP2, RASSF2, RBIS, RBM17, RBM25, RBM3, RBM38, RBM39, RBM42, RBM5, RBM8A, RBMX, RBP1, RBP4, RBX1, RCSD1, REL, RERE, RERGL, RESF1, REX1BD, REXO2, RGCC, RGS1, RGS10, RGS19, RGS2, RHEB, RHOA, RHOBTB3, RHOC, RHOG, RILPL2, RIPOR2, RNASE1, RNASE6, RNASEH2A, RNASEH2C, RNASET2, RNF114, RNF13, RNF130, RNF213, RNF7, RNH1, RNMT, RNPS1, ROCK1, ROMO1, RPA3, RPL10, RPL10A, RPL11, RPL12, RPL13, RPL13A, RPL14, RPL15, RPL17, RPL18, RPL18A, RPL19, RPL21, RPL22, RPL22L1, RPL23, RPL23A, RPL24, RPL26, RPL27, RPL27A, RPL28, RPL29, RPL3, RPL30, RPL31, RPL32, RPL34, RPL35, RPL35A, RPL36, RPL36A, RPL36AL, RPL37, RPL37A, RPL38, RPL39, RPL4, RPL41, RPL5, RPL6, RPL7, RPL7A, RPL7L1, RPL8, RPL9, RPLP0, RPLP1, RPLP2, RPS10, RPS11, RPS12, RPS13, RPS14, RPS15, RPS15A, RPS16, RPS17, RPS18, RPS19, RPS19BP1, RPS2, RPS20, RPS21, RPS23, RPS24, RPS25, RPS26, RPS27, RPS27A, RPS28, RPS29, RPS3, RPS3A, RPS4X, RPS4Y1, RPS5, RPS6, RPS7, RPS8, RPS9, RPSA, RRAGD, RRP7A, RSF1, RSL1D1, RSL24D1, RSRC1, RSRC2, RSRP1, RTF2, RTL8A, RTL8C, RTN4, RTRAF, RUVBL2, RWDD1, RWDD4, S100A10, S100A11, S100A14, S100A4, S100A6, S100B, SAA4, SAMHD1, SAMM50, SAP18, SARAF, SBNO1, SC5D, SCAF11, SCAND1, SCGN, SCO2, SCT, SDC1, SDC2, SDCBP, SDF2L1, SDHB, SEC61B, SEC61G, SEL1L, SELENOH, SELENOM, SELL, SERBP1, SERF2, SERP1, SERPINA1, SERPINA11, SERPINA4, SERPINA6, SERPINA7, SERPINB1, SERPINC1, SERPIND1, SERPINE1, SERPINF1, SERPING1, SET, SF1, SF3B2, SF3B5, SF3B6, SFPQ, SFRP1, SFT2D2, SH3BGRL, SH3BGRL3, SH3BP5, SH3KBP1, SHARPIN, SINHCAF, SIVA1, SKAP2, SKIL, SKP1, SKP2, SLBP, SLC12A2, SLC15A4, SLC20A1, SLC25A1, SLC25A3, SLC25A39, SLC25A4, SLC25A5, SLC25A6, SLC29A4, SLC2A1, SLC2A2, SLC2A3, SLC38A1, SLC39A1, SLIRP, SLPI, SLTM, SLX9, SMAP1, SMAP2, SMARCA4, SMARCA5, SMARCB1, SMARCC1, SMC3, SMC4, SMC5, SMCHD1, SMCO4, SMDT1, SMG1, SMIM10L1, SMIM14, SMPD3, SMPDL3A, SMS, SNAP23, SNCG, SNF8, SNRNP25, SNRPB, SNRPB2, SNRPC, SNRPD1, SNRPD2, SNRPD3, SNRPE, SNRPF, SNRPG, SNRPN, SNU13, SNX10, SNX2, SNX3, SNX6, SOCS1, SOD1, SOD2, SOD3, SON, SOX4, SP100, SP140, SPAG4, SPATC1L, SPATS2L, SPCS1, SPCS2, SPIB, SPINK1, SPON2, SPP1, SQSTM1, SRGN, SRI, SRM, SRP14, SRRM1, SRRM2, SRSF10, SRSF11, SRSF2, SRSF3, SRSF5, SRSF7, SRSF9, SSB, SSBP1, SSR3, SSR4, SSRP1, SSU72, ST13, ST6GAL1, STAT1, STAT3, STK17A, STK17B, STMN1, STMP1, STOML2, STRAP, STRBP, STUB1, STX7, STXBP2, STXBP6, SUB1, SUMO1, SUMO2, SUMO3, SUPT16H, SUPT4H1, SUPT5H, SVIP, SWAP70, SWI5, SYAP1, SYF2, SYNCRIP, SYNGR2, SYPL1, SYTL3, SZRD1, TACC1, TAF10, TAF11, TAF1D, TAF7, TAF9, TAGLN2, TALDO1, TAMALIN, TAOK3, TAP1, TARS1, TAX1BP1, TBCA, TBCB, TCAF1, TCEA1, TCEA3, TCEAL4, TCEAL9, TCF4, TCL1A, TCP1, TDG, TERF2IP, TF, TFF3, TFPI, TFPI2, TFPT, TFR2, TGFB1, TGFBI, TGIF1, TGOLN2, THOC7, THRAP3, TIMCC, TIMM10, TIMM13, TIMM17B, TIMM44, TIMM50, TIMM8B, TIMM9, TIMMDC1, TIMP4, TINAGL1, TIPARP, TIPRL, TK1, TKT, TKTL1, TLE5, TLN1, TM4SF4, TM4SF5, TMA16, TMA7, TMEM147, TMEM14B, TMEM14C, TMEM160, TMEM243, TMEM258, TMEM59, TMEM74B, TMIGD3, TMSB10, TMSB4X, TNFAIP8, TNFRSF13C, TNFRSF17, TNFRSF1B, TNFSF13B, TOB1, TOMM20, TOMM22, TOMM40, TOMM5, TOMM7, TOP1, TOP2A, TOPORS, TPGS2, TPI1, TPM2, TPM3, TPM4, TPP1, TPR, TPT1, TRA2B, TRAF3IP3, TRAF4, TRAPPC1, TRAPPC3, TREM2, TRIM22, TRIM44, TRIR, TRMT112, TSPYL1, TSPYL2, TTC3, TTC39A, TUBA1A, TUBA1B, TUBA1C, TUBA4A, TUBB, TUBB2A, TUBB4B, TUFM, TUSC2, TUSC3, TXN, TXN2, TXNDC15, TXNDC17, TXNL1, TXNL4A, TXNRD1, TYMS, TYROBP, U2SURP, UBA52, UBB, UBE2C, UBE2D2, UBE2D3, UBE2E3, UBE2F, UBE2I, UBE2J2, UBE2K, UBE2L3, UBE2L6, UBE2M, UBE2N, UBE2S, UBE2V2, UBL5, UBXN1, UBXN4, UCP2, UFD1, UGCG, UGT2B10, UGT2B11, UGT2B15, UGT2B17, UGT2B4, UGT2B7, UPP1, UQCC2, UQCC3, UQCC5, UQCR10, UQCR11, UQCRB, UQCRC1, UQCRFS1, UQCRH, URI1, UROD, USF2, USP15, USP18, USP36, UTRN, UVRAG, UXT, VAMP5, VAMP8, VASP, VDAC1, VDAC2, VDAC3, VEGFB, VIM, VMA21, VNN1, VNN2, VPREB3, VPS13C, VPS28, VPS29, VPS35, VTI1B, VTN, WAPL, WARS1, WASF2, WDR43, WDR45B, WDR83OS, WFDC1, WIPI1, WSB1, XAF1, XBP1, XRCC5, XRCC6, XRN2, YAE1, YBX1, YBX3, YKT6, YTHDC1, YWHAB, YWHAE, YWHAH, YWHAQ, YWHAZ, ZBED11, ZC3H15, ZC3HAV1, ZCCHC17, ZEB2, ZFP36L1, ZFP36L2, ZNF207, ZNF22, ZNF326, ZNF331, ZNF428, ZNF511, ZNF593, ZNF706, ZNF791, ZPR1
